Paper: PMC11549070
Gene lists read by software from the paper's tables and supplementary files (Rummagene). Names were converted to human gene symbols, whatever the organism studied; row order is not kept.

Column: 12687_2024_729_MOESM3_ESM.pdf-7-Gene; 12687_2024_729_MOESM4_ESM.pdf-6-Gene
Genes (8): ATM, BARD1, BRCA1, BRCA2, CHEK2, PALB2, RAD51C, RAD51D

Column: 12687_2024_729_MOESM3_ESM.pdf-9-Gene
Genes (6): BRCA1, BRCA2, BRIP1, PALB2, RAD51C, RAD51D

Column: 12687_2024_729_MOESM4_ESM.pdf-2-Gene
Genes (9): ATM, BARD1, BRCA1, BRCA2, BRIP1, CHEK2, PALB2, RAD51C, RAD51D
